Source: Rummagene, which extracts columns of genes from supplementary tables. Genes are given as human symbols even where the study used another organism, and not in the table's order.

Genes (10): FANCA TP53 FANCD2 FANCF BRCA2 CHEK2 FANCB ERBB2 BARD1 BRCA1
Column: pcbi.0030072.st003.doc-0-Breast_or_ovarian_cancer_gene
Caption: other genes regulated by bidirectional promoters (p-value for enrichment over the genome average ≤0.05; **Table S3**)  Bidirectional Promoters in Breast and Ovarian Cancer Gene Co-Expression Clusters(30 KB DOC)  Click here for additional data file

Genes (7): ERBB2 PMS1 MLH1 AURKA PMS2 PIK3CA TP53
Column: pcbi.0030072.st001.doc-0-Bidirectional_promoters
Caption: ([11] and references therein), and we found that eight of them have bidirectional promoters (**Table S1**)  Endometrial Cancer Genes with Bidirectional Promoters(28 KB DOC)  Click here for additional data file

Genes (8): KRAS MSH2 FBXW7 PTEN CTNNB1 MSH6 BRAF CDKN2A
Column: pcbi.0030072.st001.doc-0-Lack_bidirectional_promoters

Paper: PMC1853124
